Paper: PMC5373838
Source: Rummagene, which extracts columns of genes from supplementary tables. Genes are given as human symbols even where the study used another organism, and not in the table's order.

Column: v1.xml-Table_1-Gene
Genes (6): IL6, MT-CO1, MT-ND1, NDUFS1, SOD2, UCP2
